Paper: PMC13701867
Source: Rummagene, which extracts columns of genes from supplementary tables. Genes are given as human symbols even where the study used another organism, and not in the table's order.

Column: v1.xml-Table_1-Target
Genes (8): SIRT6, CAV1, GPX4, CFTR, BMP2, BICD2, PKM, POU5F1
